Paper: PMC8521533
Gene lists read by software from the paper's tables and supplementary files (Rummagene). Names were converted to human gene symbols, whatever the organism studied; row order is not kept.

Column: bsr-41-bsr20211326.nxml--Gene_name
Caption: There are a total of 31 DE substrate sites for GSK3A (**Table 1**)  Differentially expressed substrate sites of GSK3AACLYSPA17PRKAR2APRKACAGSK3APPP1R7IMPA1STMN1REEP5HSPA5NACASORT1MAP1BMSH6STAT5APHKA2FZD4LIPECLUHNRNPA3PTGES3
Genes (21): ACLY CLU FZD4 GSK3A HNRNPA3 HSPA5 IMPA1 LIPE MAP1B MSH6 NACA PHKA2 PPP1R7 PRKACA PRKAR2A PTGES3 REEP5 SORT1 SPA17 STAT5A STMN1
